Paper: PMC11791070
Source: Rummagene, which extracts columns of genes from supplementary tables. Genes are given as human symbols even where the study used another organism, and not in the table's order.

Column: 44320_2024_78_MOESM1_ESM.pdf-6-Gene_target
Genes (5): ACTB, EGR1, FOSL1, JUNB, TBP
